Gene lists read by software from the paper's tables and supplementary files (Rummagene). Names were converted to human gene symbols, whatever the organism studied; row order is not kept.

Genes (11): CCN1, CDH2, EPHB1, FN1, FOXP2, KDR, NCAM1, NLGN1, NRXN3, VCAM1, VEGFA
Column: iovs-65-13-8_s002.xlsx-Table_S1_Primer-Supplementary_Table_1_Primer_sequences_for_selected_genes_in_Muller_cells

Genes (265): ABCA1, ABCA8, ACSL3, ADAM22, ADAMTS16, ADAMTS18, ADAMTS19, ADAMTSL1, ADGRB3, ADGRV1, AGPAT3, AGRN, ALDH1A1, ANK3, ANO1, APBA2, ARAF, ARHGAP31, ATF7-NPFF, ATP7A, ATP8A1, B3GALT1, BACH2, BCAT1, BSG, CACNG4, CAMK1D, CAMK4, CANX, CD81, CD9, CDC14A, CDC37L1, CDH13, CDH2, CDK6, CDK8, CDON, CELF2, CELF4, CERS6, CHD4, CHN2, CKAP5, CLSTN1, CMSS1, CNTN1, CNTNAP2, COL9A1, COX16, CP, CREB3L2, CREBBP, CRIM1, CROT, CRYM, CSMD2, CSNK2A3, CTAGE1, CTNNA3, CTNND2, CTSB, DAB1, DAG1, DARS1, DCC, DDR1, DDX5, DEPTOR, DGKB, DLG4, DLGAP1, DOCK1, DSCAM, EFNA5, EIF4G1, EIF4G2, ENAH, EPHA4, EPHA5, EXT1, FABP12, FAM171B, FAM193A, FBN2, FGFR2, FLT1, FMC1-LUC7L2, FMNL2, FN1, FRMD4B, GAB2, GALNT13, GBE1, GDI2, GHR, GLDC, GLRB, GNAI2, GNB1, GNB2, GPC6, GPR37, GREB1, GRID2, GRIP1, GRM7, GSAP, GTF2F2, H3-3A, HIP1, HS3ST4, HS3ST5, HUNK, IGFBP2, IGFBP7, INSR, ITGA9, ITGB8, KHDRBS3, KIRREL1, KIRREL3, LAPTM4A, LARS2, LDB2, LIMS4, LRRC8C, LTBP1, LUZP2, LYPD6, MAML3, MAPRE1, MDGA2, MEMO1, MFGE8, MFHAS1, MGLL, MICOS10-NBL1, MLC1, MMD2, MYOF, NAV1, NCALD, NDNF, NDRG3, NEDD4, NFIX, NLGN1, NLK, NOTCH1, NRXN3, NSD1, NXN, NXPE4, ODF2, PABPC3, PAK3, PARM1, PARP8, PAX6, PBXIP1, PCDH9, PDE1C, PDE3B, PDE4B, PDZRN3, PEX5L, PHACTR1, PHF20L1, PID1, PITPNM3, PLAT, PLCB4, PON2, PRICKLE1, PROX1, PTCH1, PTPRD, RAPGEF5, RASA2, RBM25, RBM39, RECK, RGS20, RGS6, RHO, RHOJ, RIMS1, RORB, RP1, RPS6KA5, RTN3, S100A6, S1PR3, SAG, SAMSN1, SCG5, SEMA3E, SEMA5A, SEMA6A, SERBP1, SETBP1, SH3RF3, SHISA9, SLC12A6, SLC24A3, SLC38A3, SLC38A9, SLC6A1, SLC6A11, SNTB1, SOBP, SON, SORCS1, SORL1, SPON1, SRGAP3, SSU72, ST3GAL4, ST8SIA2, STRBP, STRN3, SYBU, SYT11, TAFA1, TAFA5, TANC2, TCF7L1, TEF, TENM2, TET3, TGFB2, TIMP2, TMCC3, TMEFF2, TMEM243, TMEM59, TMTC2, TOX, TOX2, TRIM2, TRPM3, TSHR, TSPAN3, TSPAN5, TTYH1, TULP1, UBN2, UNC13B, UNC13C, UNC5C, USP6, VAT1L, VSX2, WASF3, WIPI1, WNK1, XRCC4, ZEB2, ZFPM2, ZMIZ1, ZNF462, ZNF521, ZNF804B, ZNRF3
Column: iovs-65-13-8_s002.xlsx-Table_S13_positive_genes-Supplementary_Table_13_Positive_genes_overlapped_with_Muller_cell_astrocyte_peaks_in_OIR_model_compared_to_normal_samples

Genes (50): ABCA1, ALDH1A1, ANO1, ARAF, ATP7A, CACNG4, CAMK1D, CDH2, CDK6, CDK8, CELF4, CHD4, CHN2, CP, CREBBP, CSNK2A3, CTSB, DDR1, DLG4, DSCAM, EIF4G1, EPHA4, EPHA5, FGFR2, FLT1, FN1, GHR, GLDC, GLRB, GRID2, GRM7, INSR, MDGA2, NEDD4, NOTCH1, PDE1C, PDE3B, PDE4B, PLAT, PROX1, PTCH1, PTPRD, S1PR3, SAG, SCG5, SLC6A1, TSHR, TSPAN5, WNK1, XRCC4
Column: iovs-65-13-8_s002.xlsx-Table_S15_DGIdb-Supplementary_Table_15_Drug_repurposing_potential_of_overexpressed_genes_in_Muller_cells_astrocyte_in_the_OIR_model; iovs-65-13-8_s002.xlsx-Table_S15_DGIdb-Unnamed_1; iovs-65-13-8_s002.xlsx-Table_S15_DGIdb-Unnamed_3

Paper: PMC11547256
